Paper: PMC7896693
Source: Rummagene, which extracts columns of genes from supplementary tables. Genes are given as human symbols even where the study used another organism, and not in the table's order.

Column: WJCC-9-1318.nxml--Unnamed_7
Caption: chain reaction (PCR) requirements. The DNA concentration was > 50 ng/μL, and A260/A280 was **1**  Validation of the mutation sites in six patients with a sudden drop in heart rate during distilled water lavageTTC5PARP2-920PARP2-156TEP1-886TEP1-0948TEP1-449MAPK8IP3PFASRECQL5SLC5A3ERCC6L2PER1CHFR
Genes (8): CHFR, ERCC6L2, MAPK8IP3, PER1, PFAS, RECQL5, SLC5A3, TTC5
